Paper: PMC8421984
Gene lists read by software from the paper's tables and supplementary files (Rummagene). Names were converted to human gene symbols, whatever the organism studied; row order is not kept.

Column: atm-09-15-1247.nxml--Molecule_name
Caption: SLC6A4, PPARG, MAPK14, DPP4, SCN5A, F10, ADRB2, NR3C2, PIK3CG, HTR2A, LTA4H, OPRD1 by intersection (**Table 4**)  Nineteen potential targets of Caoguo related to indigestionADRB1ADRB2DPP4ESR1F10HTR2ALTA4HMAPK14NR3C2OPRD1PGRPIK3CGPLAUPPARGPTGS1PTGS2RXRASCN5ASLC6A4
Genes (34): DPP4, ACHE, OPRD1, RXRA, FASN, AR, TOP2A, SLC6A4, SCN5A, CHRM1, PIK3CG, LTA4H, MAPK14, ESR1, ADRA1D, CA2, PTGS2, LAX1, KLF7, F10, CHRM3, ADRA1A, PPARG, ADRB2, CHRM4, NCOA2, KCNH2, CHRM5, NCOA1, PRSS1, HTR2A, OPRM1, CHRM2, CHRNA7

Column: atm-09-15-1247.nxml--Target
Genes (19): ADRB1, PTGS2, NR3C2, MAPK14, SLC6A4, ADRB2, PTGS1, ESR1, DPP4, HTR2A, PPARG, LTA4H, OPRD1, F10, PGR, PLAU, SCN5A, PIK3CG, RXRA
